Paper: PMC9350624
Source: Rummagene, which extracts columns of genes from supplementary tables. Genes are given as human symbols even where the study used another organism, and not in the table's order.

Column: WJSC-14-473.nxml--Unnamed_2
Caption: bone-marrow- and adipose-derived MSCs[54]. Growing evidence indicates that ncRNAs influence MSC differentiation[55]. For example, miR-2**1**  The role of exosome-derived ncRNA in bone regenerationHOXa H10SATB2RUNX2FBXW7SPRY2PDCD4STAT1SMAD7WIF1CXCL12Mob1IGFBP3SIRT7/WntBMPR2/smad1/5/9KCNQ1OT1ROCK1ITGB1RANKSufuPI3K/AktAKT and MAPKXBP1SPRED1RB1CC1TGF-β/SMAD2/3
Genes (16): SMAD7, RB1CC1, ROCK1, PDCD4, CXCL12, RUNX2, ITGB1, SATB2, WIF1, SPRED1, SPRY2, STAT1, IGFBP3, XBP1, FBXW7, TNFRSF11A
